Paper: PMC10161945
Source: Rummagene, which extracts columns of genes from supplementary tables. Genes are given as human symbols even where the study used another organism, and not in the table's order.

Column: KEPI_18_2207253.nxml--Nearest_gene
Caption: with slower childhood right and left hand FTT after FDR correction (q < 0.05; **Table 2**)  Top 10 CpGs derived from the EWAS of the association between neonatal blood DNAm and right and left hand finger tapping test at 10 years in GenR; sorted by ascending p-value (N = 925)GNG4HERC5GNG12SKIELOVL7PKN1FIGLAPLEKHG3SLC39A7;RXRBRELPRKCD*DYRK1AST3GAL2KLF12FBXL18SEMA3BVASH2PHTF2RFWD2*
Genes (17): PHTF2, ST3GAL2, REL, HERC5, KLF12, SKI, DYRK1A, COP1, GNG12, PLEKHG3, FBXL18, FIGLA, ELOVL7, GNG4, VASH2, SEMA3B, PKN1
